Paper: PMC8590095
Gene lists read by software from the paper's tables and supplementary files (Rummagene). Names were converted to human gene symbols, whatever the organism studied; row order is not kept.

Column: ACEL-20-e13497-s014.xlsx-Feuil1-Unnamed_2; ACEL-20-e13497-s001.xlsx-Feuil1-Supplementary_Table_5
Caption: This analysis revealed 669 eGene‐trait associations of interest after correction for multiple testing (Table **S14**)  Table S14  Click here for additional data file
Genes (24): ADD1, BECN1, CABLES2, CCDC71L, CELSR2, CHRNA3, CHRNA4, CHRNA5, FES, FURIN, HP, HPR, HTT, KCNK3, LAMA5, LRP8, NEK10, NRG1, POM121C, PSMA4, PSRC1, RAD52, SORT1, TXNL4B

Column: ACEL-20-e13497-s010.xlsx-Feuil1-Supplementary_Table_1
Caption: of the association of eGenes‐parental lifespan associations across all tissues is presented in Table **S1**  Table S1  Click here for additional data file
Genes (72): ABO, ADD1, AGBL5, ALDH2, ALS2, AOAH, APOC1, APOE, ATP5MF, ATP6V0A1, BCAM, BECN1, CABLES2, CCDC71L, CDKN2B, CELSR2, CHRNA2, CHRNA3, CHRNA4, CHRNA5, CNTNAP1, CRIP3, CUX2, CZIB, DOCK6, ECSIT, FES, FURIN, FUT2, GRK4, GSTM1, H4C8, HP, HPR, HSD17B1, HTT, HYKK, IREB2, IRF2BP1, KCNK3, LAMA5, LINGO1, LPA, LRP8, LRRC73, MARCHF8, MSANTD1, NEK10, NRG1, NTN5, POM121C, PPP1CC, PSMA4, PSMB8, PSORS1C1, PSRC1, RAD52, RMI1, RPS6KL1, SH2B3, SLC22A1, SLC22A2, SLC22A3, SORT1, SPDYE2, TOMM40, TUBG1, TUBG2, TXNL4B, ZKSCAN5, ZNF227, ZNF318

Column: ACEL-20-e13497-s002.xlsx-Feuil1-Supplementary_Table_3; ACEL-20-e13497.nxml--Gene; ACEL-20-e13497-s008.xlsx-Feuil1-Supplementary_Table_2
Caption: Sankey diagram presents tissues underlying the genetic signals of colocalized eGenes (Figure 1c). Table **S3**  Table S3  Click here for additional data file
Genes (25): ADD1, ATP5MF, BECN1, CABLES2, CCDC71L, CELSR2, CHRNA3, CHRNA4, CHRNA5, FES, FURIN, HP, HPR, HTT, KCNK3, LAMA5, LRP8, NEK10, NRG1, POM121C, PSMA4, PSRC1, RAD52, SORT1, TXNL4B

Column: ACEL-20-e13497-s006.xlsx-Feuil1-Supplementary_Table_12
Caption: identified new targets potentially interacting with parental lifespan eGenes and eProteins (Tables S11 and **S12**)  Table S12  Click here for additional data file
Genes (15): APOE, CHRNA3, CHRNA4, CHRNA5, FURIN, HP, HTT, IGF2R, IL6R, KCNK3, LDLR, LPA, NRG1, RAD52, SH2B3

Column: ACEL-20-e13497-s013.xlsx-Feuil1-Supplementary_Table_7
Caption: eProteins also influenced gene expression levels in the GTEx tissues. Results presented in Table **S7**  Table S7  Click here for additional data file
Genes (9): ASIP, ASPN, ENPP7, HP, ICAM5, IGF2R, IL6R, PLXNB2, SVEP1

Column: ACEL-20-e13497-s015.xlsx-Feuil1-Supplementary_Table_15
Caption: passed correction for multiple testing using MR‐pheWAS analyses in FinnGen are presented in Tables **S15**  Table S15  Click here for additional data file
Genes (20): ADD1, ATP5MF, CABLES2, CCDC71L, CELSR2, CHRNA3, FES, FURIN, HP, HPR, HTT, KCNK3, LAMA5, NRG1, POM121C, PSMA4, PSRC1, SH2B3, SORT1, TXNL4B

Column: ACEL-20-e13497-s004.xlsx-Feuil1-Supplementary_Table_4
Caption: with parental lifespan with the exception of LRP8, POM121C, FURIN, TXNL4B and LAMA5 (Table **S4**)  Table S4  Click here for additional data file
Genes (17): ADD1, BECN1, CABLES2, CELSR2, FES, FURIN, HP, HTT, LAMA5, LRP8, NRG1, POM121C, PSMA4, PSRC1, RAD52, SORT1, TXNL4B

Column: ACEL-20-e13497-s016.xlsx-Feuil1-Supplementary_Table_11
Caption: This analysis identified new targets potentially interacting with parental lifespan eGenes and eProteins (Tables **S11**)  Table S11  Click here for additional data file
Genes (16): APOE, BECN1, CHRNA3, CHRNA4, FURIN, HP, HTT, IGF2R, IL6R, KCNK3, LDLR, LPA, LRP8, NRG1, RAD52, SH2B3

Column: ACEL-20-e13497-s016.xlsx-Feuil1-Unnamed_3
Caption: This analysis identified new targets potentially interacting with parental lifespan eGenes and eProteins (Tables **S11**)  Table S11  Click here for additional data file
Genes (19): ABL1, ANXA2, BECN1, CD163, CHRNA3, CHRNA4, DAPK1, DPP4, ERBB4, FURIN, HMGB1, IGF2R, KCNK1, MAPK8, NR1H2, NR1H3, PCSK9, SH2B3, SLC6A4

Column: ACEL-20-e13497-s012.xlsx-Feuil1-Drug_target_candidates_of_parental_lifespan_eGenes_and_eProteins_from_the_Open_Target_Initiative
Caption: searched the Open Targets Platform to identify drug candidates targeting eGenes and eProteins. Table **S10**  Table S10  Click here for additional data file
Genes (6): CHRNA3, CHRNA4, CHRNA5, HTT, IL6R, KCNK3
